Gene lists read by software from the paper's tables and supplementary files (Rummagene). Names were converted to human gene symbols, whatever the organism studied; row order is not kept.

Genes (1740): ZFYVE28, PRSS27, VANGL2, LYSMD2, ADCY10, RASL10A, GCLC, APCDD1, LSAMP, BPI, MYO7B, CLCA4, ABCA9, TGM3, MAP1B, SMTNL1, C1QB, GPR37, KCNJ11, SDS, SNTG1, INSM1, FZD3, XIRP1, SNN, RBMS1, HUNK, PLA2G4A, GRM4, GIT1, CCL22, CTSG, NEBL, RGMB, CHIT1, CXCL16, OTUD6B, PRKCA, CCR10, RGS22, BCL11A, DUSP10, FERMT1, GPA33, VCAM1, LGALS4, SLC39A8, CHAC2, NAIP, RUVBL1, C12orf75, PELI2, WDR77, LIF, PTPRO, EMX1, TASL, PI15, GZMM, SCIMP, CIMAP1B, TSC22D1, TMEM125, EPSTI1, S100A14, MAP2K6, TNC, CHODL, TINAGL1, CDHR4, RASSF2, TLR3, ZMYND15, PRAG1, KREMEN1, TESMIN, MMP3, ZCCHC12, RBP4, PICALM, ZNF474, ETV3L, SIT1, NUAK1, SETBP1, SNCAIP, NTRK1, TLR7, BATF, TEX11, SMIM35, NCR3LG1, PRRT2, CBX4, RXFP4, QSOX1, CCL5, DRC8, NEMP1, NR4A2, TPRG1, FST, CXCR2, EPB41L3, TLE6, ERRFI1, TMEM200A, IL10RA, GGTA1, DLL1, MARS2, MS4A4A, IL1RAP, MED13L, ZNF714, KLF5, ARL9, GPR84, PGR, TNFSF15, SAMTOR, WARS1, RILPL2, TDO2, GIMAP1, MYO1G, SLC27A3, CREB3L1, ALDH2, PIP5K1B, CCL4, C1orf226, STC2, SIGLEC12, DMP1, TMEM220, CBR3, BEND6, GUCY1A1, SLAMF7, PIGW, RPS10, CAPN3, SNAI3, ADAM28, STXBP5L, TLCD4, ILDR2, POLR2F, STARD13, H2AC8, REEP1, POU4F2, PLOD2, NBPF15, CPNE6, CYSLTR2, PTGER2, PDE7B, IGLON5, VPS37D, ALDH1A2, SLC4A4, GJA1, COL22A1, EFNA1, LRP1, KCNK10, FNDC11, RCAN1, LPL, RNASE1, DMD, FEZ1, EXTL2, ZNF683, AMOTL2, SYT17, IGSF1, HGD, UTF1, KLHDC7B, TMCC3, CDC20, ATP6V0D2, ABTB2, SMAD3, CACNA1G, CD86, TMEM221, SLC26A11, KRT16, CLEC10A, TCEAL1, SEMA6D, CLEC12A, AQP3, SLAMF1, TRNP1, TMC5, LRRC66, FLVCR2, ABHD17C, LMOD3, RILPL1, CD7, VDR, ZFP36L1, IMPG2, FUZ, POU2F2, BMP8B, FNIP2, TLCD1, PLPPR4, EML6, GABRA2, FCER1A, RGS16, TTLL4, RETREG1, EOMES, PRKCE, VIM, OSCAR, BLNK, PLEKHA6, ADAMTS1, CCL1, CLTCL1, SFRP4, S1PR5, BDNF, PLXNC1, DUSP19, SPON2, WDR54, PIM1, RPS6KA2, MT1E, PRF1, FLYWCH1, ADGRG5, RSPO3, DCLK3, GLDN, TMEM45A, SLC2A5, CA11, DNASE1L3, CD226, MYO1B, CARS1, TUBA4A, MGLL, SLC16A5, PRXL2A, AGT, TIGAR, ITGA9, ALDH1L2, TMPRSS13, RGL1, VLDLR, ARC, CYBRD1, NR4A3, SMIM3, PIGR, HSD17B13, PRSS56, KLHL4, IMPG1, NR1H3, CXCR3, ACOT7, ANKRD34B, SOCS3, ITGB1BP2, KTN1, LMX1B, PPP1R13L, SFXN5, HACD1, INMT, GRB10, COL20A1, TSPAN7, MID1, MGST3, TENT5C, KRT17, LDHA, PLAGL1, CDRT15, CNKSR1, TMC1, C22orf42, CTH, NRN1, CCDC148, ARHGEF10L, NPM2, GRIN2C, THEMIS2, DGAT2, NID1, LHX2, HERC5, GLS, ARRDC2, ENPP2, DHCR7, OLR1, PROC, SERPINB4, PAK6, PTPRK, TMEM236, BAMBI, PNMA2, ZNF281, IGSF11, P2RX4, GPR37L1, PCSK5, CX3CL1, THRA, ELOVL1, TEX15, TEDC1, HES2, VGF, LIMS2, NALF2, ABCA1, EDIL3, KCTD8, CTXN1, LRRC69, BAHCC1, MMP13, CX3CR1, ARHGEF37, THBS1, PDCD1LG2, GPNMB, LCN12, PHYHD1, FAP, CASP5, F2RL3, IQSEC3, RAB3A, S100A8, APOL4, LACC1, SLCO2B1, KIAA0513, S100A2, PLEKHG4B, ROBO4, NUGGC, FLT1, RASL11A, SLC12A9, STAMBPL1, GPR183, SERPINB7, THBS2, TCF24, PDCD1, KRT3, USP3, FHIT, PFKP, SPX, LOXL4, LYST, ANO3, NETO2, XXYLT1, LRRC63, MMP7, CLEC9A, KIAA0040, NLRP1, TSACC, OLIG1, MMRN2, LRRC1, CLEC4G, PSTPIP2, STEAP4, LRRN2, OPN3, CCDC81, PTGES3L, SLC25A34, ZBTB20, VMP1, ADRA2A, TMOD2, SDC1, ARSJ, ANO5, LTBP2, CNIH3, KLHL23, B4GALT5, GCHFR, EGLN3, MT1F, FABP4, NUPR1, ELF3, ANKRD66, ATP8B3, MRM1, P2RY8, SLC25A37, FZD1, PLS3, CCNG2, NSMAF, CD22, CAP2, GOLGA6L9, PIK3R6, PKIB, UNC5CL, ASNS, TM4SF1, PLPPR3, DCAF4L1, MEOX2, IGSF6, MTHFD1, ARHGAP5, XPNPEP2, LRRC2, PLCXD2, CTNNA2, TUBB2A, KHDRBS2, GUCY2F, TRIB3, MGAT4C, SLC8A1, ZFP69, PNOC, NAA16, TESC, BNIPL, ADD3, ARHGAP24, CFAP251, MMP12, NEK10, RNF223, GATM, FPR3, SPNS3, RERGL, RCVRN, PPFIBP1, BCAR1, CTSO, ZFHX3, TNFRSF18, AKAP5, ADAM19, HJV, ADCY4, CCDC80, GCM1, CXCL6, SLC22A4, TRPC6, ACSS2, MAP2, ATL1, LZTS1, TBX2, NR4A1, HSD3B7, CYSLTR1, CYBB, WNK4, OSMR, SLC22A15, HEATR9, ADM2, ADAMTS5, CLEC2B, FSD2, CLCN2, INHBA, STEAP2, CHST6, SLC2A14, PTPN22, MOB3B, ATP6V1C2, CCDC71L, GLIS3, CASKIN1, FN1, POLR1B, CBARP, ARAP3, GLI3, CMKLR1, ZDHHC11B, PCK2, KCNK12, TCP11L2, VSIG4, NR1D2, CCDC102A, ZNF556, SYNPO2L, RRAD, DDX20, DENND5A, C20orf204, TMEM268, RNF144B, GPR34, IPO4, PMP22, MEGF6, CRB2, TMPRSS11F, TFAP2C, GABRB1, MT1G, NFIA, BBC3, RNF112, S100P, SDCBP2, RHEX, SLA, ACVR1, IGFBP3, C3orf18, DEPTOR, PDE2A, GDAP1, CPXM1, NPC1L1, CYTH3, IER3, CISH, SLCO4C1, LIPG, ATRIP, P2RX7, ANXA8L1, SYPL2, HAPLN1, ARHGAP20, AARS1, KCNE1, SELENOP, AGRP, CCN2, TRIM22, CD209, CEMIP2, IL31RA, UPK3B, TMEM150C, KCNG1, TMEM47, GYPC, TRAM1L1, ACTR3B, SORBS1, STAC, FCMR, MAP1LC3C, SP5, TPST1, ORM2, SMPD3, MLPH, IL1R2, ESRP2, ERMN, IKZF2, PLEKHF1, BSPRY, PLAU, GAS7, DPYS, RPS6KL1, DNAH7, G0S2, TRIP13, CCDC85A, RFTN1, NRG1, CPA4, DUSP2, KLRG2, SYNM, AP1B1, MAML2, SERPINB3, SYCP1, TIPE2, CLGN, FUT1, NEK2, OR2A7, ZNF618, MPZL1, EPHX3, DIRAS2, HHATL, DBP, MGAT3, ADAMTS17, LILRA4, FAS, GNB5, TRANK1, P2RY1, FKBP1A, TAFA3, LHFPL1, BCAT1, LYPD3, OCSTAMP, NMNAT3, CCL3, CLEC7A, OLFM3, EEF2K, MIP, SMIM1, IL11, SERPINB10, EDNRA, DSP, ATP1B4, HTR2B, C9orf50, PLEKHA5, JARID2, KLHL1, ZNF793, KIAA1755, FOXC1, SOX21, LRATD2, SHC2, MARCKS, OLFML3, PSD2, VCAN, NHERF4, DNAAF1, AKNA, CA14, TMEM88, CDCP1, PHGDH, TGFB2, RAB17, RHPN1, RGS8, GBP5, PTGS2, ESRP1, EIF4EBP1, RADIL, TGFBI, KCNQ3, GP9, RGS14, OTULINL, SLC6A7, TLE3, P3H2, CSF3R, B3GNT8, CUX2, H2BC18, IRF2BPL, SUN2, GLIPR1, ASAH1, RDH12, ALPK2, CCDC170, TSPAN5, MPV17L, TEAD4, TENT5B, SESN2, EFR3B, P4HA2, FAM20C, CCDC149, VWA5A, TMPRSS11A, MGP, PC, UCN2, FNDC7, NXN, COL6A1, RAB44, ZNF827, FPR1, KCNH8, PTHLH, RASD1, FAM151B, RHOBTB2, LRRK2, CSF2, NELL2, ITGAL, DNM3, SERPINB2, MB, CD59, DIP2C, WDR31, SYNPO, CCDC87, SKOR1, SLFN5, APBB1IP, ALOX15, PTCRA, SERPINE1, ANKRD6, KIZ, PAIP2B, PCSK6, NKX2-2, ATOH8, NPW, EIF3CL, GUCA1A, LYN, TNIK, LRRC4, LIFR, CRLF2, MAP1A, GASK1A, ACKR2, HCRTR2, NME1, ERVMER34-1, FGFR3, MPEG1, EPOP, KCNE5, DRC5, EYA1, SLC11A1, KCNMB1, SEMA3F, VWF, TTC9, ITGA2, MACROD2, F2R, DAPK1, PNMA6A, TPPP, CRYZ, COL5A3, SLC17A7, HID1, LRRIQ3, EHD2, COL6A2, RHBDL3, PXDNL, AFF3, PRSS23, HOMER3, ACSL1, LBH, MYORG, GDNF, ASB1, ANK1, ISLR, DHDH, STON2, MMP10, GPCPD1, CCL2, CTTNBP2, C1orf115, FKBP1C, CHRFAM7A, AK5, GAL3ST1, AMZ1, PRR15L, CDC42EP2, MYO6, ITGA6, CECR2, KCNJ1, E2F5, STATH, SALL4, NCKAP5L, MXI1, PGGHG, H3C3, CORO6, TMEFF2, TNFRSF11B, CD38, DTNA, CLDN9, CAMK1G, TSPOAP1, FER1L6, MYO10, ASPNAT, STXBP6, TENM3, H2BC11, NCOR2, GPR82, EHF, SIGLEC11, ABRA, MIOX, PPBP, MAB21L3, BFSP1, TRAF1, PPIL1, APOD, B3GNT7, PTGDR2, FCGR3A, FFAR2, RESF1, VSIG2, L1CAM, ASS1, TIAM1, MMP1, TBX4, CLSTN3, NPAS2, ADGRB2, ABCC3, CTNNAL1, H2AC13, AHCYL1, SSH2, H2AC18, HES7, PAWR, LRP4, CCND2, PGPEP1, OSR2, TULP2, HAL, RGS18, ZC3HAV1L, CDS1, SLC6A6, DUSP22, PLXNA2, NPR1, SPRED1, SSTR3, PLPP2, SLC30A4, PRR16, RAB9B, CD82, AQP9, ISYNA1, PRNP, BSN, LYSET, LYPD6, IL1RN, MAPKAPK3, SLC7A8, SLC25A27, SC5D, CLCF1, ATP8B1, MCTP1, FCAMR, SHC3, RASL11B, IL18R1, PLEKHG6, RASGRP2, MEF2C, TM6SF1, NR1D1, HESX1, CNN3, MFAP4, ASPHD2, ZNF385B, SYNJ2, TBX3, JPH1, PROCR, PPP1R27, KCTD17, ANXA8, DYRK3, NEU4, LRRTM3, ANTXR2, SEMA4C, CAV1, SHROOM2, PLA1A, ATP1A2, PLAC8, H2BC21, ZNF415, SLC7A7, TTC9C, GBP6, SESN1, ASIC4, SYCP2, GRIK2, ST18, ADAMTS14, SHB, CYP27A1, DNAH10, ULBP1, AMOT, TLR2, TOGARAM2, PLA2G10, SPIB, ME3, GSDME, SLAMF6, ENC1, KCTD12, CDHR3, SPTB, PCP4L1, DPY19L2, SIGLEC10, TJP3, ZFAND4, TRIM55, POP1, BMAL2, ZC3H12C, CD1C, GPM6B, LRRTM2, RHOV, BOP1, ACE, KLHDC8B, CACHD1, S100A16, SEMG1, PLCB1, LILRA1, CNGA1, DNAH2, CD24, TMEM52B, HIC1, MYO18A, HSPG2, AANAT, LOC102723475, SIGLEC14, ANPEP, CDHR5, RTN1, GZMB, GPR156, KIF3C, SCT, TNN, OSBPL6, DMGDH, IL36RN, KLRD1, RAB38, CEACAM4, TLR8, PRPS1, ATP1B1, NUAK2, S100A3, LPO, PBX1, SLC5A3, DNAI1, ARL15, ASPDH, MGAT5, VWCE, HS3ST3A1, TAC3, SYNPO2, LRRC4B, BEND7, VAT1, TJP2, ID1, WHRN, DMBX1, CCDC27, BMP6, DBH, JADE1, ADAMTS8, PPM1J, COL12A1, OSBPL10, TCAF2, NEXN, SH2D2A, MAPK15, RSPO2, C2CD4C, TIE1, SLC4A3, ADAMTSL4, FGD2, RENBP, CD1A, KLHL24, CLU, H1-5, CUBN, FMNL2, BCL2, NTN1, CIART, ANKRD18A, SLC4A11, SLC30A4-AS1, KIAA1671, MYO1A, MUC5B, H1-4, GYG2, RIMS4, CYP2W1, PLN, TRABD2A, NCKAP1, CCDC62, SPTBN1, BMP4, CD44, DRAM1, ANKRD22, CLDN1, COL15A1, TP53INP1, SNX9, FFAR1, GOLGA6L7, YOD1, DCUN1D3, MPL, MPIG6B, LMO3, SYP, SLC68A1, CXCL8, DPY19L1, SRMS, PCDHB7, COX6B2, PDGFRB, TCF7L1, MARCO, INHBE, CACNB4, KCNA3, MT2A, FTH1, GP6, TPSAB1, GATA2, PRADC1, DHRS9, GPC6, C2CD4A, LRCH1, S100B, PLD1, DAPK2, ULK2, RBM24, EPHB1, FAM114A1, SGPL1, CELA1, PLCB4, ZXDA, LIMA1, DDIT4L, KCNQ5, PLEKHH2, RGS20, HSD11B2, CREG2, ACTB, CCL24, RHOBTB3, TEX14, KLF14, MCF2L, RAG1, CAMK1, BICC1, PKD1L1, FCGR2A, FUT3, SLC1A2, CHADL, HLA-DOB, C11orf96, IFITM10, SLC7A5, WDFY1, CAMK2A, NLGN4Y, WFIKKN1, CNR1, OGG1, RAVER2, EIF4EBP3, LRIG1, LRRC25, CFAP157, KCNS3, PHOSPHO1, TNNT1, MKNK2, DDR1, CHRM3, TTYH2, IGFLR1, SERPINB13, GXYLT2, MDFI, SLC44A2, C1orf122, FCGR1A, RASIP1, PYGM, SORT1, BEND5, NMUR1, NLRP12, S100A5, TEDC2, AFF2, JAG1, ARVCF, CCSAP, CYS1, TRPM2, HAS3, TMEM156, OXCT1, PADI2, TNXB, HOPX, EPB41L4A, KCNF1, XCL1, DGKI, LRFN5, CCN1, CLDND2, MLXIPL, TGFB3, NRCAM, APLN, PPIL6, GRID1, PRAM1, CSF1R, SPDEF, ARRDC4, LONRF3, LRP2, PPP2R2C, EGR4, BCL2A1, PGBD5, TARS2, SEMA3D, LDLR, CLDN16, TRAF5, CYP26B1, RND2, TMOD1, NPPC, EEIG2, NLRP9, TXLNB, ADORA2B, CHRNG, FBP1, SOCS2, CCL18, PLEKHA4, SPIRE1, BMP2, RDM1, SOWAHD, LTA4H, ST6GALNAC3, ARK2C, SOCS1, POU3F1, HHEX, ECM1, HSD11B1, GPR88, PCDH17, CORO2B, GPX3, FGF2, LRRC3B, ZNF366, CTSC, GAS6, ZBED3, MYL4, LOXHD1, ST3GAL6, UPP2, PRELID2, SULT1C2, FGL1, NKG7, C2orf81, CCL4L2, SLC35E4, MT1X, NTS, SUCNR1, PRG2, FCGR2C, VSIG10L, PIK3IP1, SPATA9, SMIM5, LAIR1, KCNQ4, PAK5, FOXQ1, GPR146, ANKRD13B, PLVAP, ZNF503, SH3BP5, IGFN1, CKB, CNTN3, TPSB2, CERS3, LDB3, ELAPOR1, TGM4, MERTK, F3, ZNF844, MYZAP, RIN1, KCTD19, URB2, TBC1D2, KALRN, TDRD9, CLEC19A, RAB3IL1, GPR132, ZNF709, SULF2, ABCB1, PXT1, DPEP2, ROBO2, AGO4, CDH2, RTL9, PYROXD2, BOLA2B, OAF, SHISA8, ELAVL2, LRRN3, LAMB3, GDPD2, IFIT1B, DNMBP, KCND3, NIPSNAP3B, CNN1, WDR4, RIMS1, SCHIP1, TIMP4, NAV3, ITGB8, PARD3, FAM20A, KCP, NLRP6, NEGR1, EPHB3, C1QC, CALCRL, MTUS1, RNF175, RNFT2, NHSL1, SARM1, HEY1, PHACTR3, CCPG1, CBS, LARP6, BACH2, NT5E, SHISA3, WNK2, OASL, METTL9, RASA4, CHCHD7, PIK3R3, DMXL2, KCND2, BNIP3, MAST1, RELL1, TGFBR1, NIPAL1, LRRC8C, NXPH4, RRM2, GADL1, FLOT1, PHEX, REP15, PPM1H, DAPP1, INKA2, DUSP14, CLEC4A, SPTBN5, AREG, TP73, NECTIN3, MKX, RECQL4, PALM, KMO, ADAM11, PRDM8, HYDIN, FABP5, NME9, SERINC2, GDF15, IL21R, THNSL1, HCAR3, TERT, SBSN, ID3, PAQR9, STOM, IFI44L, DKK2, TMEM119, PLPP3, DHRS3, IL13, CTNS, NPDC1, BAIAP3, LAMP3, KLHL6, ACTL10, MLC1, INSRR, DOK4, TCEA1, SHC4, CNKSR3, ADGRA2, IRF8, CLEC1A, USF2, GPR65, SNTB2, TNFSF18, FRMPD3, GPRC5A, EMB, STOML1, FOXD4L4, PDGFB, NCALD, C1GALT1C1L, HDC, PLA2G4C, SERPINE2, SLC27A1, FBXO16, MX2, MRPS6, LGI4, RND3, JAML, RNF182, NDRG2, TMEM52, APOC1, WNT1, CALY, A4GALT, COL8A2, SLC29A4, PEMT, ANKEF1, CD9, TNF, POLR3G, ATP1B2, CELSR2, GOLGA8K, ADORA2A, PTGER3, WNT5B, DOCK6, CD180, NOL12, RAB3D, HPSE, SLC1A3, RCAN2, EML1, TMCO2, FGF6, NOS1AP, HS6ST2, DHRS11, ENAH, PRUNE2, NFKBIZ, ATP9A, SNTB1, IL24, TAL1, GAS1, DUSP5, EBF1, HAVCR1, C5AR2, RTN4RL1, DRC1, LRIG3, FAM110B, STEAP1, NRTN, CFI, SLC16A10, HAMP, CITED4, ADRB1, CAT, TYMP, TMEM145, ACP3, SNAP25, MTHFS, PLK1, KLK1, GADD45G, SLC39A4, FXYD1, PCDHAC2, SACK1E, HYKK, CELSR1, EPS8L2, VASN, MYL9, ERBB4, STYK1, YPEL4, TSPAN2, PARM1, GLI1, APBB2, SGSH, TNFSF4, ARHGEF17, FKBP5, MEP1A, SH2D3C, SLC35E3, SMARCD3, IFT57, CDC42EP1, ALS2CL, IRF7, REEP5, EPOR, CIB3, ADAMTS6, FASLG, MMP23B, DEFB1, LRRC8B, SAMD11, CACNA2D3, PARD6A, GPR68, MYO9B, TNFRSF10B, PSAT1, KLHL29, CSF2RA, TINCR, DNAH12, ARAP2, WIPF3, MMP8, STRA6, CDCA7L, FCER2, COL9A3, C3orf80, HIVEP1, PIP4P2, SLC51B, C5AR1, ADAMTS4, VEGFD, SERPINB12, CAPG, EDNRB, AP1M2, NFE2, CRIP2, INSL5, REM2, WFDC1, CYP11A1, VIT, DRC10, PDCL, GSG1L, S100A4, PLEKHH3, BIRC3, PCDH10, LHX4, C7orf57, MAST4, FAM124A, S100A13, TMPRSS9, MAFB, CEP70, FGL2, SLC16A7, HCAR2, MRC1, LPAR3, TESK2, PNCK, TSNAXIP1, ARMC9, ADAM15, TNNT3, GRAMD1C, TMEM184C, RUNDC3A, PYCR3, MACIR, GDF6, HSD17B14, MYOZ2, KIAA1210, F13A1, CCL3L3, COL24A1, SLC6A9, ACTN2, VAT1L, YPEL3, RHBDF1, FCRLA, SH3TC1, TSPAN13, NPTX1, MUC13, SPSB4, PKD2L1, HOMER2, SYT6, KLF2, RAB3B, MTCL1, MAP3K5, TSLP, KIF21B, SKIL, ENTREP1, PECR, CXCL2, NCF1, SLC40A1, ATF4, IBSP, EFHD1, FCGR2B, UBL4B, C1orf87, LIPM, DRD4, PCDH8, HCN2, COL10A1, H3C10, PLSCR2, AQP1, KL, ICAM5, MNDA, KLLN, ENHO, DNAH3, CD274, DENND10, DNAJC5B, PIP5K1A, SLAMF9, OVCH1, PDGFC, SAMSN1, CCDC136, TMIE, TNFRSF9, GALM, CSTA, MYO1D, PTPRF, FANCE, OLIG2, LASP1NB, MTHFD2, RORB, TLCD2, SLC24A3, TPSD1, MOAP1, HSPA12B, LGR5, ANXA13, TMIGD3, LOX, HS3ST5, ADORA3, GGT5, ELANE, EIF5AL1, SH3RF2, SLC28A3, SPINT2, PDSS1, RNASE6, B3GALT4, SLC2A1, FCRLB, TMEM154, CD14, KCNA10, NDST3, MYO1H, FGR, TGM2, CHST15, SPEG, PAG1, NKAIN1, SLC6A19, ALOX5, PTPRH, PAPPA2, EPHB2, HLA-DMB, RIMS2, PASK, SMIM24, GPR35, S100A12, BAIAP2L1, TMEM150B, EPAS1, TLR1, ZC3H11B, ANK2, PCCA, VSTM2L, ADRB2, ALOX5AP
Column: 41597_2024_3076_MOESM1_ESM.xlsx-Supplementary_Table_2-Unnamed_18

Genes (1935): TGFB1, ZNF724, CTTNBP2NL, HEG1, RAB32, CAV2, SNU13, ANKRD1, NCAPD2, HACD3, COX6C, HK3, TMEM63A, PIGR, CYTH2, EIF2AK3, HNRNPM, MYOF, ACSL1, CCL2, HMGN2, MGLL, DPYD, COQ10B, RAI14, HIPK2, NSD2, HBP1, CHMP2B, SERPINE1, TBC1D10C, LMNB2, PHACTR1, PCDH1, NUP107, MT1G, DUSP4, ZBTB1, MLPH, MIDN, EIF2AK2, HMGA2, KCNN4, GAS7, H2AZ1, CEBPD, GFOD1, PFN1, AFAP1, GDPD2, ARID5B, SRP9, CCND3, IGSF11, P2RX7, RASGRP3, CCNB1, ADRB1, CD274, PPFIBP1, AREG, MS4A4A, PAXIP1, CLEC2B, BIRC3, HS2ST1, IRF8, APOC1, NEK10, CA11, UPP1, H2AZ2, SYNE3, APP, RPS23, PHLDA1, KLHL5, STX16, GFI1B, IL7R, IMPDH2, CD84, PCNA, IFI44L, RASA1, ANXA5, KIF17, PPA1, HNRNPA1, RAB27A, MTFR2, MYBL2, KIF2C, NXN, WDR54, E2F7, PCK2, CREB3, DCPS, RESF1, TMEM127, H3C13, NEK6, PPIF, PPP2R2C, HECW2, PLEKHB2, CYBB, SHISA7, PLAC8, SLC2A1, CBX4, MELK, MYCBP, PIP4K2C, PAICS, SLC8A1, SIAE, RNF152, GABARAPL1, ACP5, DNAJC12, TRPS1, ZNF385B, FOLR1, TNFAIP3, KDM7A, ABCB1, SLC17A5, ATP5MK, ATP6AP2, ISCU, BMP2K, TASL, PRDM1, HIVEP2, ZNF827, SYNPO2, P2RY2, SLCO2B1, TM4SF19, IL24, TBC1D30, SQSTM1, CARNS1, RFC1, PTPN22, ARL15, BRIP1, PPFIA2, DGKI, MPO, RGS20, MSRB1, RABAC1, APOD, GABRB1, CEP15, S100A16, AARS1, CCDC88C, TCF23, NPY1R, GPR34, VPS37C, TIPARP, ARMC9, HILPDA, NAGA, S100A11, FARSB, ITPRIP, CSF3R, CLCF1, IGFBP3, LGALS3BP, DUSP1, CDK2, PIN1, IQCN, H1-5, CXCL8, LIMK2, FOXO4, MET, PFDN6, RASSF8, NEDD9, RNF26, TRIM8, CHCHD7, LIPA, MYO9B, PRKAG2, GNG4, MBP, H2AC13, PIM3, AK2, ZNF697, PTGS1, ZMYND15, GPR68, DBN1, SPRY1, TUT7, CTSL, DLX3, ST3GAL5, GPC3, IFI16, SIGLEC9, HMOX1, DARS1, IDS, RNF130, GRK3, VASP, CDCA8, CD22, MYO6, BDNF, TXN, CENPM, P2RY8, PRR11, LRRC45, NAB2, UBL5, RBM43, SCIN, SPTAN1, CACNA2D3, RAB31, PSTPIP2, EIF4EBP1, HCRTR2, SHROOM2, MMAA, CLSPN, CCL18, KLHL24, PARM1, PPA2, STX1A, TTYH3, ARL4C, XPOT, H2BC9, SORT1, IFIT3, FCGR2C, F2RL3, RTN4, BMAL1, TOB1, KRR1, VAT1, SPG21, STATH, RPA1, RFLNB, SFXN1, ZCCHC14, PGM1, TRAF6, PDE4B, NECTIN2, C22orf42, AHCTF1, IBSP, CD164, MCM4, MTMR10, CCRL2, HSPD1, TRIM2, CTSA, VEGFC, OASL, NR4A3, CEBPB, LGALS3, STAR, NOLC1, TMEM229B, CSPG4, NFKBIE, DHRS13, SOCS3, LSM2, PLVAP, LONRF3, CRABP2, FUT8, ZNF385D, EMB, RPS24, METTL26, FJX1, BCL2, GPR160, TIMD4, ADAM17, PHF11, RHOQ, HAVCR2, NKAIN1, DDO, SCD5, PRSS57, RUSC2, TXLNB, HACD4, TPX2, ZC3H12C, RPL18A, FCER2, MREG, MSC, RNF122, SLC13A3, SDSL, ANKRD66, ITGB3, TUBA1B, UNC13C, GALNT2, MAD2L1, CCL4L2, RGMB, TAMALIN, NAV3, MERTK, PTP4A3, PMAIP1, DOCK4, SESN1, TNFSF13B, MAP3K7CL, FYN, CAMK2B, DIRAS2, SLC24A4, KLF9, H4C8, HAUS6, DPEP1, IARS2, SORL1, RPLP2, SHANK3, S100A8, CYTH1, MAMLD1, ENDOD1, SLC31A1, NUGGC, ANP32B, NFE2L1, NIBAN2, BACH2, CORO2B, A2M, DYSF, FCMR, MGP, DDIT4L, GEM, SRD5A1, ALYREF, EPHB2, RAB14, ISM1, RPL39L, LAS1L, RNF13, CCDC9B, NARF, ARRDC3, TPRG1L, PNPO, DHRS3, LILRA2, SIGLEC1, PHEX, ALDH1A2, ZC3H12D, DLGAP4, PRR13, TSC22D1, MID1IP1, LPXN, LPO, PCNX1, TEX15, CD53, TFAP2C, DHRS9, SACK1G, FAT1, DOT1L, TNFRSF21, FRMD4B, ITPRIPL2, FZD1, RTN2, ZNF81, STAP1, B4GALT5, DKK2, RTP4, FGR, TIMELESS, EGR2, HADHA, COL11A2, PPP3CC, AMIGO2, TRPM8, MIS18BP1, COL11A1, RIBC2, H3C10, RPS15, SCPEP1, KLF6, RAB7B, ZBTB7C, DIRAS1, RNASE2, H4C6, TBXA2R, GMPS, PALLD, CD3D, SERPINE2, ASPH, EPAS1, CRACD, TOM1, KCNA10, COX7C, ALPK2, PIP4K2A, HAGH, MAFB, SLC20A1, SLC44A2, DUSP6, TSPAN14, TGFBR1, MT1E, RNF19B, CNKSR2, ANTXR2, HEATR1, YARS1, RPS6KA1, MEFV, MYL6, SAMD9L, ALAS1, JUN, PTGER3, CDR2L, TRIM22, TGFB2, HAVCR1, BIK, RPL37, CCDC71L, ODC1, SASH1, SYNGR1, RAB13, BST2, RPL28, IL1RN, ZNF683, SERPINB9, HMGB3, PDCL, SLC22A31, PTK2, POLR2K, MS4A3, GIMAP6, APOBEC3G, NFAT5, RPS26, KCTD3, ADAMDEC1, MAN1C1, HINT1, MYO1E, BMF, RUNX3, ABCA1, FZD7, ATP1B4, SLC26A11, CYFIP1, FOSB, IARS1, SCG2, ZMYND8, RHOB, ST6GAL1, KIAA0513, ANKRD28, MTHFD1, TDO2, ITPKB, H1-4, SNRPD1, AGAP3, CKAP5, MAP1LC3C, SPTSSA, HBEGF, TBL2, PAPSS1, TPST1, MMP1, HMGCS1, CMTM3, FLRT2, DENND4C, DHCR7, TUBG1, ANKRD10, DUSP14, PRIM2, MRPS6, ATPAF1, RMI2, N4BP1, HOMER1, CCL21, ARHGAP26, CXCL10, RPL30, GCNT1, SERPINB10, MRPS33, PLD3, WWC2, SYTL2, GADD45B, ABHD4, H2AC8, FUCA1, DOCK10, ELK3, TERF2IP, RASAL2, UTP20, PPP1R15A, TIFA, NRCAM, FBXO32, C5AR1, FBL, HYAL3, CLNS1A, LIMK1, CSE1L, NR3C1, BAALC, STX12, SLC7A1, LAMP5, NFKBIA, CSF1R, SPAG5, CTSD, RPL22, SAMD8, GASK1B, CD82, CSTA, PLK3, MS4A6A, H4C11, PANX1, ATAD2, C1orf198, PM20D2, M1AP, TMEM45A, MAP1LC3B, SYN2, CDK5RAP3, RERGL, DUSP2, URM1, PLEKHO1, ZMIZ1, NDST3, CDH23, TRIM69, TCF19, SGPP1, POGLUT3, RCAN2, IL1B, FERMT3, HTR7, FTL, ST6GALNAC2, ERGIC1, CXCR2, C2orf72, CDKL4, BAZ1A, TAB2, KCNJ2, PMEPA1, MASTL, ZFYVE26, FAM234B, CD44, CDH6, CADM1, POLD2, CCND1, ATP2B2, FERMT2, CTNND1, MYOZ1, XCL1, NOL11, KIF24, HOXA13, JPT1, RIT1, TTF2, LFNG, SH2B3, RGS4, ELL2, EFR3B, ARHGAP11A, ANKLE1, IFIT2, SDS, SHISA5, H4C5, KLHL4, CCDC149, PSD2, RCAN1, UNC5C, GCLC, ITGB1, CD81, SLC28A3, SPP1, PKD1L1, BTN3A3, VIPR1, MTUS1, FCGR2B, INHBA, RNF144B, TMEM52B, MID1, ABCB9, LY6E, TMEM132B, CD70, BHLHE40, HSP90AA1, KLF10, H2BC5, RGS1, MB, MX2, KCNA2, TNFSF15, EBI3, WNT1, SLC7A2, IVNS1ABP, PRDX2, CYTIP, NR5A2, ITM2B, GSG1, RFTN1, DROSHA, TLE3, PDE4D, SLC1A4, MMRN2, ERI2, TNS3, USP18, NPC1, GUCY1A2, FA2H, IGDCC4, RPL38, ZBTB7A, TREM2, GNA12, HES1, CYTH4, H2AC18, TBKBP1, TAC4, GPNMB, SQOR, NMB, CPM, CMPK2, GCLM, ZFP36L1, CACNA2D4, PTTG1, ATP5MF, SCARB2, JADE1, PPM1H, DENND4A, TRAK2, CHST2, AQP9, ZC3H12A, OSTM1, HSPA12A, AFF3, CAPN11, POU3F1, HIVEP1, PLEKHA2, BLVRA, TMEM106A, SCHIP1, ITPR2, NCAPD3, CD63, BRCA2, CST7, ROMO1, ATP2B4, FMNL3, SLA, PTGER4, CAT, PCDH7, ADGRD1, HLA-E, PLEKHG5, RHBDF2, GDF15, IRF2, VIT, ERBB4, DLG3, SPRED3, RPS14, CDC42SE1, MMP9, PEA15, DAB2, ICAM1, NUP160, PDK1, SLC17A7, OAS3, HELZ2, TMEM255A, RASSF7, SRGN, SLC6A6, SLC16A2, EXOSC8, AFAP1L1, PSD3, EMP1, PRC1, TNN, CD80, IRAK3, ARHGEF40, FIRRM, SNRNP200, SPOCD1, ADAM9, TMEM135, LRP10, SLC75A1, OSBPL11, PRTN3, TNFRSF12A, PCDHGC3, ZBTB43, RPS5, LRP12, CCL3L3, XIRP1, PARP12, ASAP2, TPSD1, CHI3L1, ZC3H11B, ASF1B, ITGAX, RBM47, NUCLEOLIN, HAL, CD1A, MYEOV, TIMP1, SRGAP1, NOTCH1, ADD2, OXCT1, ERN1, DUT, TMTC1, SNRPA, LONRF2, PYGB, BIN3, AVPI1, PIK3CD, CRELD1, CD69, TMEM184C, LAPTM4A, OLR1, ATP9B, HMGB2, TLR1, TRNP1, STUM, NRG1, CISH, ANXA2, ZBTB46, AMMECR1, BRCA1, LINGO1, PCYT1A, DCSTAMP, FKBP5, PRSS23, RBL1, PGPEP1, RIN2, SPAG9, STX4, ARMCX1, LACTB, NT5DC3, CHST4, ADAMTS14, SLC43A2, IL4I1, ZNF366, RPS17, CNIH3, ATP6AP1, CCP110, RPL29, AMPD3, TBX15, DUSP7, NPL, RPLP1, RASGRF1, DDX18, SRSF9, H4C2, HNRNPU, TRANK1, ACAT1, NAA20, TLN1, MEP1A, TESK2, H2AC6, AKIRIN2, SGIP1, FBXO6, CYSLTR2, PRELID1, BICD1, SPRED1, CLEC2D, MAP4K1, FOS, HPCAL1, CTSH, MLXIPL, SDC2, APOL4, TMEM158, WASL, RPL32, CEP55, CLEC11A, APAF1, ZFAND5, CCNA2, LANCL1, CHLSN, PARVA, SESN3, ICOSLG, DACH1, GOLGA7B, NCKAP1, FUT4, RPL6, ERLIN1, TRPC5OS, GRINA, PLA2G4C, UCN2, FMNL2, RBBP7, SERPINF1, PNOC, RPLP0, PLAU, SNAI1, SF3A2, CD276, AVPR1A, SNRPG, IFNGR1, CD14, IPO5, MS4A4E, GAPDH, TBC1D2, SLC38A5, H4C3, GABRB2, RAPGEF1, SKIL, MICALL1, SUCNR1, RASSF5, RDH10, PFKFB3, ANGPT1, CHRM3, PPFIBP2, CD55, HDAC5, ROR2, EIF4EBP3, TET1, SH3BGRL3, PCSK5, HMGB1, VAC14, NUP205, IL31RA, ABHD2, BTBD19, ALDOA, SRCIN1, ELMO2, CENPW, NRAP, EVL, VGLL4, CD52, PRKCZ, CLDN1, GLTP, BANF1, FGFR4, LMNA, RPL12, SLC12A6, ADARB1, TIMP4, ALMS1, CD163, CSTB, H2AX, MT2A, IER5L, ARHGEF6, ENO1, VASH1, GXYLT2, NFKBIZ, PIM1, UGCG, LPL, BMP4, PLIN2, NXT2, RILPL2, TIPE3, SPRED2, CAPRIN2, LGMN, RPS11, CHST7, LRRC25, BUB1, XAF1, MGAT3, PTPN13, MAF, CCT5, FAM3C, ANKEF1, NMUR1, DLG5, ZNF141, EDEM1, BARX1, KCNMB1, MTSS1, KBTBD6, SLC7A7, ELN, EGR3, CCNE2, SFMBT2, H2BC18, ANXA4, SLAMF6, IFT25, ARHGAP10, TPST2, DPYSL3, RPL11, C3orf80, IFI30, OSBPL3, TDRD7, OAS2, PDLIM1, PLSCR1, SYT7, CACNB4, CCNL1, AXL, H2BC21, TNFSF18, BIRC5, PPM1M, RPL35, ATP10A, MEF2A, ENC1, GBP1, ANXA8L1, MAML2, SUSD6, PTPN21, HVCN1, CA2, ACKR3, RPL39, SLAMF1, AKR1B1, RGS13, PDSS1, SLC37A2, HERC6, RPS28, MMS22L, PSAP, EGLN1, ADAM28, SRPX2, NDST1, PEBP1, CYSTM1, NFIA, RARG, DNASE2, FABP4, CSF1, ARL4A, TRHDE, LASP1, LIPG, PPP1R18, PTGS2, CXorf38, CDCA7L, TYROBP, RASSF2, STOX1, CACNA1E, ADO, ELFN1, SCD, LCP2, ARHGAP18, RAB3D, RBX1, SH3PXD2A, SYTL3, ATF3, LNPK, ROS1, PRKAR2B, MFSD6, IDH1, TGIF1, CDCA5, PLD4, RIMKLA, SNRPE, FHL3, NCR3LG1, FCRL6, RGS16, GPI, PLAGL2, ABCD1, AP5B1, EPB41L4B, DAPK1, GSN, PCDH11Y, UNC5B, RFX2, CYRIA, CDK15, F13A1, MAP2K3, RASSF4, SPRY2, ARHGAP11B, DEK, HECA, CD58, OSM, MANBA, SIRPB2, SLC5A3, PPARG, CD9, LILRB1, H4C12, ITGB1BP1, RAB44, RNF128, IGFBP7, FGD4, PYGL, FAU, CSGALNACT2, BMP8B, DOCK2, CDCA7, ATP6V1E1, NTS, PSMB9, THBS4, NUMB, HEY2, RGCC, H2AC12, TPI1, HIVEP3, SIKE1, PAK5, ZFAND6, EIF2S3, RHBDD2, ANXA8, NLK, RPL5, NEU1, OAS1, FNIP2, TBL1X, ITGB5, C2CD2L, PECAM1, TPRG1, TTC7B, PEX26, PLXDC2, ALDOC, KCNIP1, CXCL16, MAP2K6, ITGB7, SERPINI1, DYRK3, RPS16, GPR183, RPL23, CTSC, ITGA5, LSP1, LRRC8A, TMEM217, STOM, CRISPLD1, C2orf92, FN1, PIP5K1C, SLC1A3, CNTN5, AZU1, NUSAP1, ETS1, DHX58, PDGFA, CXXC5, RAB5A, METTL9, FLOT1, TARBP1, MXI1, ETHE1, ABCG2, DUSP10, RBM24, TRIM21, QSOX1, LIMS1, FGL2, SEMA3C, ESAM, AK4, PLAUR, TNF, NRSN1, EDNRA, ALDH1B1, SCCPDH, CAB39, CIMAP1C, RASGEF1C, TMT1A, TMEM86A, MYLIP, GDI1, NCOA7, CCR7, H4C1, CD36, IL1RAP, RGS2, GPD1L, ANO3, PNMA2, ATP23, PDGFRA, OTULINL, VEGFA, EBF3, IFNGR2, BMP2, STAT2, QPCT, ATP5MC1, TRIB1, XPO1, PHGDH, METRNL, SLC39A8, H3C12, POLE3, TSPOAP1, RBMXL1, ORC1, VAV3, GABRA2, ATP1B1, DTX4, FGF2, REEP3, BARD1, NDUFA2, MYOZ2, AGPAT4, CD209, F11R, ASAP1, MMP7, LACC1, PINLYP, ABCC3, H2BC12, VSIG4, ATP9A, STEAP4, H2AC21, PHLDA3, ISG20, NPR1, EPHX4, DTX3L, CDKN2C, PLEKHO2, ABI2, CALHM2, SWT1, MYADM, MMP14, GLDN, FKBP4, INHBE, ASAH1, VLDLR, P3H2, MXD1, IFI27, PPARD, SAMD4A, GPR82, SEMA3D, RACGAP1, NAT10, MAP2, SLC41A2, WHAMM, TMEM258, LHX9, DST, NCOR2, TAP1, EFNB1, HELB, LRCH1, RLF, DGKE, RPL13A, TEX9, POLA2, RASD2, UST, ZNF365, MDGA1, CCL4, SMPD1, RAB11FIP4, GNLY, DSE, CREBRF, SOX4, NUMBL, NRP1, CXCL11, CD38, PNCK, GUCY1A1, RPS7, COL7A1, SYNCRIP, DCTPP1, TIMP2, PARP14, RPL21, SSH1, PPP1R27, NRGN, SLFN5, CAMK2A, IFIT1, AIF1, LGALS9, CTNS, ZNF532, NUP133, RNF213, CMTM6, RASL12, SLC38A7, BAIAP2, RET, TRAP1, IRF7, BCL2A1, SELENON, FBXW11, PHC2, SLC15A3, CPAMD8, ELANE, PSEN2, TLR2, ZSCAN23, CCL1, CDK17, DDX60, LSM3, ACLY, GINS1, ENAH, UTF1, ARAP3, DDX46, HM13, RPS29, SAMD9, TTL, IRAK2, ANXA11, H2BC11, H1-2, TUBB, PLEK, MYORG, IFI35, ZFP36L2, KANK1, TMEM87B, BRI3, HERC5, TRAF1, SOX3, XTBD1, HOMER2, EGR1, ATP5MJ, OTOA, FURIN, TRIM5, SLC30A3, GABRG2, FEN1, SPNS3, MAP3K5, TMEM51, TNFRSF1B, ITGA6, SLPI, KCNMA1, FAHD1, BTG1, RPS3, LTBP1, CPNE2, GNG12, ATP10D, FLOT2, RPL10, DMP1, TGFBR2, STX3, SLC39A13, GNA13, SLC44A5, SLC12A8, ARHGAP25, PEBP4, NCAM2, ID2, CTTN, ARHGEF3, BLM, STK38L, H4C4, GRM4, WHRN, CPEB2, ALCAM, ACVR1, UBE2S, CCL3, HPRT1, PSAT1, STMN1, GPRIN3, SAT1, CDKN1A, TMEM167A, AKAP1, DNAI3, IFITM3, SAT2, GJA1, SOX5, BCL6, ESRP1, ARHGAP6, PACSIN2, FRMD4A, UQCR10, ZNF804A, PARP9, SBDS, IER2, ORC3, NOCT, WNT5B, IFITM1, GPAT3, VMA21, RASSF3, FAP, ITGA7, IFI44, HDAC1, IRF2BPL, UHRF1, RB1, KIF1B, NPPC, PTPRE, PELI1, SMARCA2, MT1X, DPYSL2, TMEM9B, TPD52, SH3GLB1, TERT, RSAD2, TIE1, STRADB, RAP1A, SLC20A2, UBE2F, ZNFX1, CACNA1A, TKT, TCF7L2, IL1R1, NQO2, GNS, SMIM3, AKAP19, ZNF521, SH3BP1, PEX13, SEC14L1, TMEM200A, SLC7A8, RPS15A, AHCYL1, ANKH, RAMP1, ANP32A, PIERCE1, CEMIP2, S1PR2, NRN1, GABRA4, IRGQ, DCLRE1A, NCBP1, HSD3B7, TREML1, WBP1L, HLX, RPS2, CD109, H3C7, ZBED8, VRK1, SMC4, C3, SLC4A8, CNR1, CSRNP1, SLC7A5, NPC2, TBC1D9, TACC2, NCK2, ISG15, SCML2, COL22A1, TMC7, GBP3, CHST11, RPS3A, FBP1, CD1C, EPSTI1, H2AC20, AKR7A2, BCL3, SPSB1, IER3, LAPTM5, MDC1, DDIT3, ATG16L1, APRT, GLIPR1, MNX1, CBLB, HSPB7, TTC29, NAGK, LPAR6, RAP2B, VAMP8, COL9A3, ADM, RCBTB2, FABP5, H2BC17, CALU, CERS4, AGAP6, GSE1, USF2, CPEB4, PAQR5, H2AC14, GSG1L, G0S2, CLEC7A, GBX2, RAB6B, ALDH2, UGT3A2, ITPRID2, JUND, RSPO3, PRKCA, ST3GAL1, AK5, ITGB8, VOPP1, GPC4, GBP4, KLF15, GPR88, CMKLR1, FNDC3A, RHOC, YRDC, RPL27A, FAM20C, TOR1B, MT1F, ROBO2, SHMT2, PLPP1, MPEG1, TNFRSF9, CSRNP2, CD74, HEBP1, NEXMIF, RPS21, PCDH11X, MFSD12, NDUFB3, FANCI, XYLT1, BCL2L1, NFE2, MTM1, ETV7, MRAS, TLCD1, MSRA, ERH, SMTNL1, NUDT7, RANBP1, CLIP2, OCSTAMP, SNRPD2, MAFF, P4HA1, DNAJC5G, MTMR1, ARHGAP31, EDN1, SEL1L3, SERPINB2, SLAMF8, ABL2, RABGAP1L, TEX2, DCUN1D3, SIPA1L1, PLXNC1, TPSB2, CYP19A1, RASA3, FGFR1, RPL13, MSR1, RUMY2, CNDP2, JUNB, P4HB, ATP6V1C2, PHLDA2, ZSWIM6, SLAMF7, DDN, FADS3, UBXN10, DSG2, HCN2, BMS1, FRMD5, UBA52, MAP4K3, SREBF1, PRR16, GMPR, CLIP1, CTSG, CTSB, MLLT11, CSTF3, SEMA4A, CCL20, HS3ST3B1, ADGRE2, TYMP, H2BC13, POLD3, ZCCHC2, NR4A2, BNIP3, CLASP2, PGK1, CTSO, SERPINB8, C1orf87, RPS25, RPS13, H2BC14, RUVBL2, SGK1, PHLDB1, CREG2, DNAJB9, ADAMTS7, VMP1, KLHL23, CASTOR2, RPL37A, RPS12, IL18BP, RRM2, SLC36A1, APOE, GUCY2F, SDCBP, ITGAV, SP110, PGAP1, USP3, CXCL9, EZR, COX6B1, UBE2L6, APOL2, SERTAD2, CPEB1, PTHLH, SEMA7A, GBP2, RPS18, NCOA3, FANCA, IFI6, NCAPG2, CCR2, LDHA, RPL19, H2AC16, LBH, CTSW, TGM2, SLC2A3, OTUD1, SRC, P2RX4, STARD13, RFX7, NECTIN3, NES, RUNDC3B, KRIT1, SPHK1, LBR, RASGEF1B, ARRB2, CLMB, MINDY2, SLC25A30, CYP1B1, DACT1, CDC42EP1, VIM, CTDSPL2, DAPK2, TUBB6, MYD88, SETBP1, RPL18, PRR32, FTH1, GYPC, SNX9, AFF1, RPS6KA2, C5AR2, PLOD2, MNS1, NDUFB10, FGD6, LIG1, FAR2, NUAK2, NT5E, FBXO38, BTG2, C1orf122, SSBP3, VWF, IL10RA, CHIT1, HRH1, USP2, NABP1, MCOLN2, FLRT1, LMO4, CD83, H2BC3, CUEDC2, PCLAF, BHLHE41, NEBL, SNRPF, TOPBP1, RPL8, IFIT5, GALM, RNASEH2B, PARP6, KRT79, TESK1, RASD1, CKS1B, TP53INP2, RPS19, IPO11, SNAI2, ERAP2, PHAF1, SIT1, CALCOCO1, PCMTD2, SLC35F1, RIGI, GLIPR2, DNAJB2, STAT1, DUSP5, SPATA31C1, ATP6V0D2, SNTG1, MMP19, CYP46A1, GABRD, STXBP1, IRAG2, SHFL, SEC61G, H3C2, PI4K2A, IFIH1, SMOX, B2M, RPS9, SLC44A1, NTN1, GBE1, FNDC3B, KCNC3, SH3TC1, ACP3, MRPL51, MAN1A1, PRKDC, ATP6V1H, PTPRG, ANGEL1, NASP, PAX5, RPL7, ITGAM, MCUB, RASA4, RPL36, CHD9, PPIH, RUBCN, LTBR, HEY1, RND3, INTS7, STEAP2, NFATC3, THBS2, CASS4, TRIM54, KIAA1210, METTL3, ITGA3, MOB3C, BATF2, RTTN, TFEB, CNTN4, EPRS1, SUB1, FH, HPCAL4, NPTXR, ITGB2, GAS6, SMPD4, LYNX1, GSTO1, LMNTD1, FKTN, SRPK1, DARS2, UBA5
Column: 41597_2024_3076_MOESM1_ESM.xlsx-Supplementary_Table_4-Supplementary_Table_4_Lists_of_differentially_translated_genes_between_Mo_and_Mϕ_Mϕ_and_MLPS_IFN-γ_and_Mϕ_and_MIL-4_IL-13

Paper: PMC10902381 (part 1 of 2)
